Paper: PMC3000124
Source: Rummagene, which extracts columns of genes from supplementary tables. Genes are given as human symbols even where the study used another organism, and not in the table's order.

Column: v1.xml-Table_3-Unnamed_0
Genes (36): ADGRE3, AIM2, BTK, CASP10, CAV1, CD34, CD82, CD9, CSF1R, CSF3R, ERCC1, GRB7, HOXB2, IL10, JAK3, LCN2, LMO2, LTB4R, MFAP4, MMP14, MMP9, MPL, MPO, NOTCH4, PADI4, PECAM1, PI3, RUNX3, S100A2, SLC5A5, SLC67A1, SPI1, STAT5A, TIE1, TNFRSF1A, TRIP6

Column: v1.xml-Table_4-Unnamed_0
Genes (10): ADGRE3, CAV1, CSF3R, ERCC1, IL10, MMP9, PECAM1, S100A2, SLC67A1, TRIP6
